Paper: PMC7191065
Source: Rummagene, which extracts columns of genes from supplementary tables. Genes are given as human symbols even where the study used another organism, and not in the table's order.

Column: fonc-10-00548.nxml--Gene
Caption: on the molecular genetic interactions between these adjuvants and the host immune response genes. **Table 1**  Summary of common immune response genes studied in different vaccines and the adjuvants used to facilitate the immune responses in different populations with their comparisons to the HPV vaccineBTNL2CD46FOXP1HLAIL12BITGALPVRRARBRIG1SIRP
Genes (8): BTNL2 CD46 FOXP1 IL12B ITGAL PVR RARB SIRPA
